Gene lists read by software from the paper's tables and supplementary files (Rummagene). Names were converted to human gene symbols, whatever the organism studied; row order is not kept.

Genes (19): MYL9, UBE2H, SRSF1, CHMP5, EIF1AX, PTGES3, EIF1AD, MYL12B, CHMP4B, ANP32B, EIF1AY, SRSF3, A2M, CHMP4A, SUB1, TUBB2A, CPS1, RCN1, TUBB
Column: v1.xml-Table_1-Enriched_proteins

Genes (57): COQ6, CFDP1, RAB6B, TUBB2A, GLDC, RCN1, MEST, EIF1AD, CARD18, PLRG1, SRSF3, AKR1A1, C1QBP, USP9Y, ANP32E, FAM114A1, CALU, CHMP4B, TUBB, CHMP4A, PQBP1, CWC15, SRSF1, MAX, CHMP5, GAPDHS, CTCF, UBE2H, BAZ1A, TRAPPC10, PDE4DIP, AP1S1, EIF1AY, ANP32A, PDCL3, PTGES3, PDCL, ANP32B, CRYAB, IQGAP2, CPS1, MYADM, H2AC21, SWAP70, MYL12B, SUB1, EIF1AX, MYL9, IL1RN, ZNF428, RNF169, FAHD1, YAP1, SLC25A6, CLASP2, A2M, RRBP1
Column: NIHMS2211083-supplement-Supplemental_Proteomics_Hits.xlsx-59_proteins_enriched_cryV96-Gene_Symbol

Paper: PMC13641684
